Paper: PMC13483759
Source: Rummagene, which extracts columns of genes from supplementary tables. Genes are given as human symbols even where the study used another organism, and not in the table's order.

Column: v1.xml-Table_2-annotated_gene
Genes (28): KLHL24 NFYC GIPR DEPTOR KCNQ5 TRPS1 ITGB6 RPS6KA5 POR ACACA FBXL18 PDE4B SLC41A1 MAP2K2 CCDC171 SLC39A8 GSDMA LRP1B SNX19 AK5 USP47 MACF1 SF3B1 SCN2A TRMT61B LMO7 LZTFL1 USP49
